Gene lists read by software from the paper's tables and supplementary files (Rummagene). Names were converted to human gene symbols, whatever the organism studied; row order is not kept.

Genes (15): CD74 CLDN3 CLDN7 CREG1 CTSD ELF3 EPCAM IL32 KRT18 MAL2 MGP PMAIP1 PSMB9 TM4SF1 TNFRSF12A
Column: 41698_2024_723_MOESM1_ESM.pdf-1-TPD52L1

Genes (1271): A2M AARD ABCC9 ABHD11 ABI2 ABLIM1 ACO1 ACSL1 ACTL6A ACVR1B ADAM10 ADD3 ADIRF ADISSP ADM ADSL AGO3 AGPAT2 AGR2 AHCY AHNAK AHNAK2 AHR AK1 AKAP13 AKIRIN1 ALCAM ALDH7A1 ALX4 AMIGO2 ANAPC10 ANAPC15 ANKH ANKRD11 ANP32E ANTKMT ANXA1 ANXA11 ANXA3 AOPEP AP2B1 AP3S1 APOE APOL1 APRT AREG ARF4 ARFGAP3 ARHGAP29 ARHGDIA ARID5B ARL2 ARL4A ARL4C ARL6IP5 ARMCX3 ARRDC1 ARRDC3 ASAH1 ASAP3 ASPM ASPSCR1 ASS1 ASXL2 ATF3 ATF4 ATG13 ATL3 ATM ATN1 ATP1B1 ATP5IF1 ATP5MC2 ATP6V0C AZGP1 B4GALT7 BACE2 BAG1 BAIAP2 BAMBI BATF3 BBLN BCAS4 BCAT1 BCKDHB BCL10 BCL3 BCL7C BEX3 BGN BHLHE41 BICDL2 BID BIRC2 BIRC3 BLOC1S6 BLVRB BMP2 BMPR2 BNIP3 BNIP3L BOC BPTF BSCL2 BSPRY BST2 BTBD3 BTG2 C19orf33 C1R C1S C1orf116 C1orf21 C1orf210 C1orf35 C3 C5orf15 C5orf46 C6orf132 CACUL1 CADPS2 CALCRL CALML4 CALR CALU CAMTA1 CANT1 CAPG CAPN1 CAPN2 CARHSP1 CASP4 CASP8 CAV1 CAVIN3 CBLB CBR3 CBX4 CCDC102B CCDC167 CCDC28A CCDC47 CCDC50 CCDC85B CCDC88A CCDC90B CCDC91 CCN1 CCN2 CCN3 CCNB1 CCND1 CCNG2 CCNY CD109 CD24 CD44 CD55 CD74 CD82 CD9 CDA CDC20 CDC42EP1 CDH1 CDH2 CDIPT CDKN2B CDKN3 CEBPD CEMIP2 CENPF CENPW CEP170 CERS2 CERS6 CERT1 CES2 CFB CFDP1 CFLAR CHD1 CHI3L2 CHMP2B CHODL CHPT1 CHST1 CHST2 CIMAP1B CIRBP CITED2 CITED4 CKAP4 CKB CLASP1 CLDN1 CLDN3 CLDN4 CLDN7 CLIC3 CLIC4 CLK1 CLK4 CLNS1A CLSTN1 CLU CMC1 CMIP CMTM6 CMTM7 CMTM8 CNN2 CNN3 CNOT12 CNTLN COBL COL14A1 COL18A1 COL27A1 COL6A1 COL6A2 COL8A1 COMMD7 COMTD1 COPS2 COTL1 COX20 COX4I1 COXFA4L2 COXFA4L3 CP CPQ CPTP CRACR2B CRB3 CREBRF CREG1 CRELD2 CRIM1 CRIP1 CRIP2 CRISPLD1 CRYAB CSRNP3 CSRP2 CST3 CST6 CSTA CSTB CTBS CTDSP1 CTDSPL CTDSPL2 CTNNAL1 CTR9 CTSD CTSF CTSL CTSV CTTN CTXN1 CUL2 CUX1 CX3CL1 CXCL16 CXCL2 CXCL3 CXCR4 CXXC5 CYBA CYP1B1 CYP26B1 CYP51A1 CYSTM1 CYTH1 DAB2 DAP DAZAP1 DBN1 DBNDD2 DCAF11 DCBLD2 DCPS DDAH2 DDOST DDX39A DDX5 DDX59 DEF8 DEFB1 DEPTOR DERA DESI1 DHCR24 DHX29 DIAPH2 DIP2A DIPK1C DIPK2A DLGAP1 DMKN DMXL1 DNAJB4 DNAJC4 DNAJC8 DNMT3A DNPH1 DOK6 DPP7 DRC9 DSC2 DSCC1 DSE DSEL DSG3 DTWD1 DUSP1 DUSP8 DYNC2I2 DYRK3 EAPP ECHDC2 ECI2 ECT2 EDEM3 EEF1G EFEMP1 EFHD1 EFHD2 EFNA1 EFNA3 EFNA5 EFR3A EGFR EGR1 EHD4 EHMT1 EID1 EIF2AK4 EIF4A3 EIF4EBP1 ELAVL2 ELF3 ELL2 EMC4 EMP1 ENDOD1 EPAS1 EPB41L2 EPCAM EPHA7 EPS8 EPS8L1 ERAP1 ERBB2 ERLEC1 ERN1 ESRRA ETFA ETS2 EVA1C EWSR1 EXOSC5 EZR F11R F3 FABP5 FABP7 FADS2 FADS3 FAF1 FAM114A1 FAM133B FAM171B FAM174A FAM20C FAM3B FAM53C FAM89B FARSA FASN FBLN1 FBN2 FBXO2 FBXO32 FBXO9 FCGRT FDCSP FEZ2 FGFR1 FIBIN FKBP14 FLAD1 FLNA FN1 FNBP1 FOLR1 FOSL2 FOXD1 FOXO3 FRZB FSCN1 FSIP2 FSTL1 FTH1 FTL FUCA1 FXR1 FXYD3 FXYD5 FYTTD1 FZD1 GAA GABARAPL1 GABRP GADD45A GADD45B GADD45GIP1 GALE GALNT1 GALNT13 GAS2L1 GAS6 GATA6 GBP1 GBP3 GBP4 GCA GCAT GCDH GCHFR GCNT1 GCNT2 GCSH GDE1 GDI2 GEM GET3 GFOD1 GJA1 GLI4 GLIPR2 GLRX GLYATL2 GMPR2 GNAI1 GNAI2 GNB2 GNB4 GNL1 GNPDA1 GOLIM4 GOLM2 GPC1 GPD1 GPNMB GPR37 GPRC5A GPRC5C GPT GPX4 GSTM3 GSTP1 GTF3A GTF3C4 GUCY1A1 H1-0 H1-2 H2AC6 H2AZ1 H3-3B HAGHL HCFC1R1 HDGFL3 HDHD3 HERC1 HERC2 HES1 HES4 HES6 HGF HIF1A HILPDA HLA-A HLA-B HLA-C HLA-DMA HLA-DMB HLA-DPA1 HLA-DPB1 HLA-DQA1 HLA-DQA2 HLA-DQB1 HLA-DRA HLA-DRB1 HLA-DRB5 HLA-E HLA-F HMGA1 HMGN3 HMGN5 HMGXB4 HNRNPF HOOK1 HOOK2 HRCT1 HSBP1 HSD17B4 HSPA1B HTATIP2 HYI ICA1 ICAM3 ID1 ID2 ID3 ID4 IDH1 IDS IER2 IER3 IFFO2 IFI16 IFI27 IFI6 IFIH1 IFITM3 IFNAR2 IFT27 IGF2BP2 IGFBP2 IGFBP4 IGFBP5 IGSF8 IL1R1 IL1R2 IL32 IL34 IL6ST IL7 IMPA1 IMPDH2 INAFM1 INHBB INSIG1 IQGAP1 IRF1 IRF6 IRF7 IRS2 IRX1 IRX2 ISG15 ISG20 ISOC1 ISOC2 ITGAE ITGB1 ITGB4 ITPKC ITPR2 ITPRID2 JAG1 JAZF1 JKAMP JMJD1C JOSD1 JUNB KATNBL1 KCNK15 KCTD1 KDELR3 KDM3B KDM4A KDM5B KHDRBS3 KIAA2013 KIFAP3 KLF2 KLF3 KLF4 KLF5 KLF6 KLHDC7B KLHL24 KLHL35 KLK6 KLK7 KMT5A KPNA4 KRCC1 KREMEN2 KRT14 KRT16 KRT17 KRT18 KRT5 KRT6A KRT6B KRT8 KRT80 KRT81 LAMB3 LARS1 LBR LCORL LDAF1 LDHB LDLR LEMD1 LGALS1 LGR4 LIME1 LLGL2 LLPH LMAN2 LMAN2L LMTK3 LNPEP LOX LPCAT3 LPIN1 LPP LRP12 LRP6 LRRC26 LRRC4C LRRC75B LSM10 LTBP1 LTBP3 LUZP1 LXN LY6D LY6E LYNX1 LYSMD3 MACC1 MAD2L1 MAF MAFF MAGOHB MAL2 MAMDC4 MAN1B1 MAN2A1 MANF MAP1LC3A MAP1LC3B MAP2 MAP3K20 MAP4K4 MAP9 MAPRE2 MARCHF2 MARCHF3 MARCHF7 MARCKS MARK2 MATN2 MBNL1 MBP MBTPS1 MDFIC MDM4 MEGF9 MESP1 MET METRN METTL6 MFAP5 MFGE8 MGAT5 MGP MGST1 MID1 MIEN1 MKNK2 MLXIP MMP24OS MMP7 MOCOS MPHOSPH6 MPST MPV17L2 MRAS MRC2 MREG MROH6 MRPL11 MRPL32 MRPL43 MRPL47 MRPS2 MRPS5 MRTO4 MSH3 MSLN MSN MT1G MT2A MTA1 MTERF2 MTF2 MTG1 MTHFD2 MTMR12 MTURN MTUS1 MUC1 MUC7 MVP MX1 MXRA7 MYADM MYBPC1 MYC MYH14 MYLIP MYO9B NAALADL2 NAV1 NBDY NCAM2 NCOR2 NDRG1 NDUFAF6 NDUFS8 NDUFV1 NDUFV3 NEBL NEDD9 NEK7 NELL2 NFASC NFATC1 NFIB NFIL3 NFIX NFKBIA NFKBIZ NHERF1 NHP2 NICOL1 NINJ1 NIPAL3 NMB NME1 NME2 NMI NNMT NOL12 NOL3 NOL4L NOP10 NOP56 NOPCHAP1 NOXO1 NPDC1 NPLOC4 NPM3 NQO1 NR3C1 NR4A1 NR4A2 NR4A3 NRARP NREP NRP2 NSMCE2 NUCB2 NUDT22 NUDT3 NUPR1 NUPR2 NUSAP1 OAT OCIAD2 OGFRL1 OPTN ORC6 OTUB1 OTUD3 OXCT1 P3H2 P4HA1 P4HB PACSIN2 PADI2 PALM2AKAP2 PALMD PAM PARD3 PARD6B PARK7 PARP14 PAWR PAXX PCBD1 PCDH10 PCDH11X PCLO PCMTD1 PCNA PCNX4 PCYOX1 PCYT2 PDCD10 PDE4B PDE7A PDIA3 PDK3 PDLIM2 PDLIM3 PDLIM4 PDLIM5 PDP1 PDS5B PDZK1IP1 PEA15 PEX16 PEX2 PGD PGGHG PGK1 PHLDA2 PHLDA3 PHPT1 PIGK PIK3CB PIK3R1 PINK1 PJA2 PKIB PKP3 PLAAT3 PLAAT4 PLAUR PLBD1 PLCB1 PLCB4 PLCH1 PLK2 PLK3 PLOD3 PLPP2 PLTP PLXNA1 PLXND1 PMEPA1 PMPCB PNPLA2 PNPLA4 PNRC1 PODXL2 POLR1E POLR2F POLR2H POLR3H PPIB PPIC PPP1CA PPP1R14B PPP1R15B PPP1R16A PPP1R35 PPP2CB PPP2R5E PRDX2 PRDX5 PRELP PRKAG2 PRKAR1A PRKCI PRKRA PRLR PRMT1 PROM2 PRP4K PRPF4 PRPSAP1 PRRC2B PRRG4 PRXL2A PSAT1 PSD3 PSMB10 PSMB9 PSMC5 PSMD11 PSMD3 PSMG1 PTAR1 PTN PTPRA PTRHD1 PTX3 PUM3 PWWP2B PYCARD PYGL RAB11B RAB11FIP1 RAB1B RAB21 RAB25 RAB26 RAB29 RAB6A RALGDS RAPH1 RARRES1 RASA1 RASGRP3 RASL10A RBBP4 RBBP5 RBCK1 RDH10 RDH11 RECQL4 RELA REPIN1 RESF1 RETREG1 RGCC RGS10 RGS2 RHBDL1 RHBDL2 RHEX RHOBTB3 RHOQ RHOV RHPN1 RIN2 RMDN3 RNF150 RNF24 RPAP3 RPF2 RPL13 RPL21 RPL22 RPL26L1 RPL38 RPL39L RPLP0 RPN2 RPS19BP1 RPS25 RRAD RRAGA RRBP1 RRP15 RRP7A RSL24D1 RSPO3 RSRP1 RTF1 RTN3 RTP4 RUNX3 RXRA S100A1 S100A14 S100A16 S100A2 S100A4 S100A6 S100P SAA1 SAA2 SAC3D1 SACK1D SAMD9L SAP30 SAP30BP SAPCD2 SBSN SCAMP2 SCCPDH SCD SCNN1A SCOC SCRG1 SCRIB SCX SDCBP SDCBP2 SDE2 SDF4 SEC14L1 SEC61A1 SEC61B SECISBP2L SEL1L SEMA3C SENP6 SEPTIN9 SERF2 SERINC1 SERINC2 SERPINA3 SERPINB1 SERPINB5 SERPINE2 SERPINH1 SETX SF3B5 SFN SFRP1 SFRP2 SGCB SGSM3 SH3BGRL SH3BP5 SH3GLB2 SH3PXD2A SHISA5 SIGIRR SIKE1 SIL1 SIPA1 SIRAL2 SIRT1 SKIC8 SKIL SLC11A2 SLC12A7 SLC25A37 SLC2A1 SLC38A3 SLC39A6 SLC3A2 SLC40A1 SLC44A1 SLC49A4 SLC4A11 SLC5A3 SLC66A3 SLC6A14 SLC75A1 SLC7A5 SLC9A1 SLITRK4 SLITRK5 SLPI SLURP1 SLURP2 SMAGP SMARCA1 SMCO4 SMIM10L1 SMIM22 SMIM30 SMIM5 SMS SMURF2 SNAI2 SNAP29 SNAPC1 SND1 SNIP1 SNRPN SNU13 SNX10 SNX16 SNX17 SNX24 SNX5 SOCS3 SORBS2 SOX6 SP100 SPAG16 SPARCL1 SPATS2L SPECC1L SPEG SPHK1 SPINT1 SPIRE1 SPON2 SPPL2A SPSB1 SPTBN1 SQSTM1 SRD5A1 SREBF1 SREBF2 SRM SRP14 SRPK3 SRPRA SRPRB SRRD SRRM1 SRSF4 SSR2 ST14 ST3GAL1 ST3GAL4 ST6GAL1 ST8SIA4 STAMBP STAT1 STIM2 STK11 STK17B STK26 STK32C STK38L STK40 STMN1 STX5 SUCO SUMF2 SUN2 SURF1 SVIP SYNC SYNGR1 SYT8 TACO1 TACSTD2 TAF15 TAF7 TAP1 TBC1D24 TC2N TCEAL4 TCF12 TCF4 TCIM TDO2 TEAD1 TENT5A TEX30 TFAP2A TFCP2L1 TGFBI TGOLN2 THAP12 THBS1 THEM6 TIMM44 TIMM50 TIMP1 TINAGL1 TIPARP TLE4 TM4SF1 TM4SF18 TM7SF2 TMC4 TMED5 TMEM125 TMEM141 TMEM167A TMEM179B TMEM213 TMEM222 TMEM223 TMEM238 TMEM263 TMEM265 TMEM47 TMEM87A TMPRSS3 TMSB4X TNC TNFAIP2 TNFAIP3 TNFAIP6 TNFRSF11B TNFRSF19 TNFRSF1A TNFSF10 TNFSF13B TNIK TNIP2 TNPO2 TNS3 TOP2A TOR3A TP53 TP53BP1 TPX2 TRABD TRAM1 TRAPPC2L TRAPPC4 TRAPPC8 TRIM16 TRIM36 TRIOBP TRIP6 TRMT1 TRMT112 TRNP1 TSC22D2 TSLIG3B TSPAN3 TSPAN5 TSPAN6 TSPYL2 TTC39C TTYH1 TUBA1A TUBA4A TUBB3 TUBGCP2 TUT7 TWF2 TXNIP TYMP UAP1 UBALD2 UBAP2L UBE2C UBE2L6 UBE2Z UBL3 UBN1 UBP1 UBR2 UBXN1 UGCG UPP1 UQCC3 UROS USP7 UXS1 VCAN VEGFA VEGFB VIM VOPP1 VPS54 VTCN1 WASHC3 WBP2 WBP4 WDR36 WFDC2 XBP1 XPA XRN1 YIF1A YIF1B YIPF6 YTHDF2 ZBED3 ZBTB10 ZC3H15 ZFP36 ZFPM1 ZMPSTE24 ZMYM2 ZMYND8 ZNF138 ZNF33A ZNF37A ZNF462 ZNF511 ZNF521 ZNF593 ZNF83 ZNRD2 ZSWIM6
Column: 41698_2024_723_MOESM4_ESM.xlsx-Supplementary_Data3-Supplementary_Data3_Differentially_expressed_genes_DEGs_for_each_cluster_in_Pre_cancer_cells

Genes (945): A2M AAK1 ABCB1 ABCC3 ACOT7 ACTA2 ACTG1 ACTG2 ACTN1 ACTN4 ACTR3 ADAM17 ADAMTS1 ADAMTS2 ADAMTS5 ADAMTS9 ADARB1 ADGRG1 ADH5 ADIRF ADORA2B ADTRP AEBP1 AFAP1L2 AKAP12 AKIRIN2 AKR1B1 ALDH3A2 ALOX15B AMIGO2 AMOTL1 ANKH ANKRD35 ANKRD65 ANO1 ANTXR1 ANXA5 ANXA8 ANXA8L1 AOPEP AP1S2 APOBEC3C APOBEC3G APOC1 APOD APOE APRT ARC ARF5 ARFRP1 ARG2 ARHGAP23 ARHGAP24 ARHGAP25 ARHGDIA ARHGEF35 ARHGEF40 ARL13B ARL4A ARL4D ARL6IP6 ARMCX1 ARMCX2 ARPC2 ARPC5 ARSI ASB2 ATP2A2 ATP2B1 ATRN AXL B4GALNT1 BAG3 BCL7C BEX3 BEX4 BEX5 BGN BHLHE41 BICC1 BIRC2 BLCAP BLOC1S2 BLVRA BMP2 BMP7 BNC1 BOC BRINP1 BST2 BTBD10 BZW2 C12orf57 C14orf132 C1QTNF12 C1QTNF4 C1R C1S C2orf81 C6orf141 C8orf88 CADM4 CALD1 CALHM2 CALM3 CALML3 CALR CALU CAMK2B CAP1 CAPN11 CAPS CARD19 CASP1 CAV1 CAV2 CAVIN1 CAVIN3 CBR1 CCDC184 CCDC28B CCDC74A CCDC8 CCDC80 CCDC88A CCL2 CCM2 CCND2 CCT7 CD109 CD151 CD1D CD200 CD40 CD44 CD59 CD63 CD70 CD79B CD81 CD82 CDC42EP3 CDCA4 CDCA7 CDH13 CDH3 CDIP1 CDK2AP2 CDK4 CEBPD CES1 CFAP95 CFL1 CHI3L1 CHIC2 CIAO2B CIBAR1 CISD1 CLDN11 CLDND1 CLEC11A CLIC3 CLIC4 CLIP3 CLMP CLXN CMIP CMTM3 CNBP CNIH4 CNN1 CNN2 COL14A1 COL16A1 COL17A1 COL18A1 COL4A1 COL4A2 COL4A5 COL4A6 COL6A1 COL6A2 COL7A1 COL8A2 COMMD6 COPZ2 CORO1A COX7A1 CPE CPNE8 CPQ CREB5 CREG1 CRELD2 CRIP2 CRYAB CSF3 CSRP1 CSRP2 CTNNB1 CTSC CTSL CTSZ CXCL14 CYBRD1 CYP27B1 DAB2 DDX5 DENND2C DEXI DGUOK DKK3 DLK2 DLL1 DMKN DNAAF9 DPYSL3 DRAP1 DRAXIN DRC11 DSC3 DSE DSG3 DST DUSP11 DUSP6 DUSP7 DUSP9 DZIP1 DZIP1L ECHDC3 ECI2 ECRG4 EDIL3 EFEMP1 EFNB1 EFNB3 EGFLAM EGFR EGR1 EGR2 EHD2 EHD3 EHD4 EID1 EIF2AK4 EIF3F EIF3I EIF4A1 EIF4H EIF5 EIF5A ELK3 ELOVL4 EMB EMILIN1 EMP2 EMP3 ENO1 ENTPD2 EPDR1 ERCC1 ERG ESD ETS2 ETV5 EVA1A EXT1 EXT2 F3 FAAP20 FABP5 FAM89B FAS FAT1 FAT2 FBL FBLIM1 FBLN1 FBLN7 FBXO17 FBXO2 FBXO32 FCHO1 FDX1 FER FERMT1 FEZ1 FGF1 FGF2 FGFR1 FHL1 FHL2 FHL3 FHOD3 FJX1 FKBP10 FKBP11 FKBP1A FKBP1B FLRT2 FLT3LG FMNL3 FMOD FNDC3B FNDC4 FOSL1 FOXC2 FOXP1 FSCN1 FST FTL FUOM FXYD6 FYN FZD7 G0S2 GALNT14 GALNT5 GAPDH GAS1 GAS6 GCK GCLM GEM GHR GJA1 GLIPR1 GLRX3 GLS GLT8D2 GNB4 GNG11 GOLIM4 GPC1 GPC6 GPNMB GPR161 GPR176 GPR87 GPSM1 GPX2 GPX7 GRB14 GRP GSTO1 GSTP1 GYPC HACD1 HADHB HAPLN3 HAS3 HBEGF HEG1 HINT1 HLA-DPB1 HMGA2 HMGB1 HNRNPA2B1 HNRNPAB HNRNPM HOMER3 HRAS HSD17B1 HSP90AB1 HSP90B1 HSPA5 HSPG2 HTR2A HTRA1 HTRA2 HYCC1 ICAM1 ID1 ID3 ID4 IER3 IFI16 IFI27L2 IFITM10 IFITM2 IFNGR1 IGFBP2 IGFBP3 IGFBP4 IGFBP6 IGFBP7 IGSF8 IGSF9 IKBIP IL11RA IL17B IL17RD IL1B IL20 IL24 IL27RA IL33 IL4R INAVA INKA1 INPP1 IP6K2 IRF6 IRX1 IRX2 IRX4 ISLR ISY1 ITGA1 ITGA2 ITGA3 ITGA6 ITGB1 ITGB3 ITGB4 ITGB6 ITM2A ITM2B ITPRIP JAG1 JAG2 JAM2 JAM3 JUNB KCNK17 KCNMA1 KCNMB1 KCNN4 KCTD17 KDSR KIRREL1 KIZ KLC1 KLC3 KLF7 KLHL13 KRT14 KRT17 KRT32 KRT5 KRT6B LAMA1 LAMA3 LAMB1 LAMB3 LAMC2 LAPTM4A LARGE2 LARP6 LAYN LBH LCA5 LCP1 LDHA LEMD1 LGALS1 LGALS7 LGALS7B LHFPL6 LIMA1 LIMD2 LIMS2 LIX1L LMAN1 LMOD1 LOXL1 LOXL2 LPAR6 LPCAT2 LRIG3 LRP1 LSM2 LSM7 LTBP2 LTBP4 LURAP1 LUZP1 LY6K LYRM4 LZTS1 MAD2L2 MAF MAGEH1 MAMDC2 MANF MAOB MAP1A MAP1B MAP4 MAP4K4 MAP7D3 MAPRE3 MARCKS MARK1 MARVELD1 MATN2 MCAM MDFI MED10 MED21 MED28 MED30 MFGE8 MFSD2A MGAT1 MGST3 MIA MICAL2 MIMS2 MLLT11 MME MMP14 MMP2 MMP3 MOXD1 MPC2 MPZL1 MPZL2 MRC2 MRFAP1 MRGPRX3 MRPL36 MRPL51 MRPS17 MRPS6 MSC MSN MSRB3 MT1A MT1E MT1F MT1G MT1M MT1X MT2A MTHFD2 MTMR11 MTRFR MTSS1 MXRA5 MXRA8 MYC MYH11 MYH9 MYL12A MYL12B MYL9 MYLK MYO1B MZT2A MZT2B N4BP2L1 NBDY NBL1 NCF1 NDN NDUFA11 NDUFS5 NECTIN1 NEFM NEK1 NES NETO2 NEXN NFASC NFE2L2 NGFR NKD2 NNMT NOTCH4 NPC2 NPM3 NPPC NPW NQO1 NRCAM NREP NRG1 NRP2 NSG1 NTF3 NTF4 NTRK2 NUDT11 NUDT14 NUPR1 NXN OBSL1 ODC1 ORAI3 OSR1 OST4 OXTR P3H2 PAK3 PAK5 PAK6 PALLD PALM2AKAP2 PALMD PAMR1 PARD6G PCBP4 PCMT1 PCNX1 PCSK1N PCYT1B PDCD5 PDE1C PDGFA PDIA6 PDLIM1 PDLIM3 PDLIM4 PDLIM7 PDPN PELO PERP PFDN2 PFN1 PGAM1 PGAP4 PGF PGM1 PHLDA3 PHLDB1 PIK3R1 PIP4P2 PITHD1 PKD2 PKM PLA2G4A PLAC9 PLAT PLAU PLCH2 PLD3 PLEC PLEK2 PLEKHA4 PLEKHA5 PLEKHM1 PLEKHO1 PLOD3 PLP2 PLPP1 PLS3 PLTP PLXDC2 PMEPA1 PMP22 PNRC1 PODNL1 POPDC3 POSTN PPFIBP1 PPIA PPIB PPM1N PPP1R12A PPP1R13L PPP1R14A PPP1R14C PPP1R18 PPP2R2B PRAF2 PRDX6 PRMT1 PRMT2 PRNP PROCR PROS1 PRPSAP1 PRRX1 PRSS21 PRXL2C PSAP PSMA1 PSMB1 PSMB2 PSMB7 PSMD11 PSMD14 PSMD2 PSMD8 PTGES3 PTK7 PTMS PTN PTPRE PTPRZ1 PTTG1 PXN QRFPR RAB13 RAB34 RAB38 RABAC1 RACK1 RAN RARRES2 RASIP1 RASSF10 RASSF8 RASSF9 RB1CC1 RBBP7 RBBP8 RBM8A RBMS1 RBMS3 RBP1 RCBTB2 RCN2 RCN3 RCSD1 RECQL REEP2 RETREG1 RFLNB RGS12 RGS3 RHBDL1 RILP RNF175 RNH1 ROBO3 RPL10A RPL28 RPL30 RPL32 RPL39 RPLP1 RPS21 RPS24 RPS25 RPS28 RPS3 RPS6KA1 RPS6KA5 RPS7 RRAGA RRAS2 RSPH9 RUBCNL RYR1 S100A10 S100A11 S100A14 S100A16 S100A2 S1PR5 SAA1 SACK1B SAMD5 SBSPON SCARF2 SCG5 SCPEP1 SDC2 SDC3 SDK2 SEC14L2 SELENOK SELENOM SEMA3C SEMA5A SERBP1 SERINC2 SERPINB5 SERPINE1 SERPINE2 SERPINF1 SERPINF2 SERPING1 SERPINH1 SESN3 SETBP1 SF3B6 SFN SGCB SGCE SGK1 SH3BGRL3 SH3PXD2A SHC1 SHISA4 SHISA5 SIRPA SLC12A4 SLC16A1 SLC16A7 SLC17A9 SLC1A5 SLC20A1 SLC22A17 SLC25A28 SLC25A6 SLC27A1 SLC27A3 SLC27A6 SLC29A1 SLC2A1 SLC2A9 SLC35F3 SLC38A1 SLC39A13 SLC39A14 SLC7A11 SLC9B2 SLCO3A1 SLIT3 SMARCD1 SMIM24 SMIM3 SMTN SNCA SNCG SNN SNRPD2 SNRPF SNX7 SOBP SOCS2 SOSTDC1 SPARC SPARCL1 SPHK1 SPMIP8 SPOCD1 SPP1 SPRY2 SQSTM1 SRM SRPX SRSF2 SSPN SSR3 ST8SIA2 STAC STAR STK17A STMN1 STMN3 STMP1 STON2 SULF1 SUN2 SV2A SVBP SVIL SYNE1 SYNM SYNPO2 SYT1 TACC1 TAFA3 TAGLN TAGLN2 TANGO6 TCEAL2 TCEAL5 TCEAL7 TCEAL9 TCF7 TENM2 TESC TFPI2 TGFB1I1 TGFBI THBS1 THSD1 THY1 TIMP1 TIMP2 TIMP3 TLE4 TLN1 TMED9 TMEM200A TMEM237 TMEM255B TMEM43 TMEM47 TMEM98 TMSB10 TMTC1 TMX4 TNC TNFRSF12A TNNT1 TNS4 TP53AIP1 TP63 TPD52L2 TPM2 TPM4 TPST1 TPST2 TRABD2B TRAF1 TRIM29 TRIM47 TRMT112 TSHZ2 TSHZ3 TSKU TSLP TSPAN4 TUBA1A TUBA1B TUBA4A TUBB2A TUBB2B TUBB6 TUSC3 TWIST2 TXN TXNDC15 TXNDC17 UCHL1 ULBP2 UNC5C UPP1 UQCRC1 USP31 VASP VCP VIM VKORC1 VSNL1 WDR41 WDR54 WNT5B WWTR1 YBX1 YBX3 YWHAQ ZC2HC1A ZDHHC3 ZNF385D ZNF503 ZNF846 ZYX
Column: 41698_2024_723_MOESM5_ESM.xlsx-Supplementary_Data4-Supplementary_Data4_Lineage_specific_genes_of_normal_breast_epithelial_cells

Genes (463): AARD ABHD5 ABL2 ACP1 ACSL1 ADAM9 ADGRF1 ADORA1 AEN AFDN AGAP1 AIF1L AIMP1 AKR1C3 ALDH1A3 ANKRD36C ANPEP ANXA1 APCDD1L AQP5 ARHGAP27 ARRDC2 ARRDC3 ARRDC4 ATF3 ATF4 ATL2 ATP1A1 ATP6V1B1 ATP6V1B2 AZGP1 B2M B3GNT3 B3GNT5 BARX2 BBOX1 C15orf62 C1QL2 C1orf116 C1orf198 C21orf91 C3 C4BPB C6orf132 C6orf15 CA8 CALB2 CALML5 CARD6 CARHSP1 CAST CCDC59 CCL20 CCL28 CD14 CD163L1 CD164 CD24 CD55 CDC26 CDC42EP1 CDCP1 CDK6 CEACAM1 CEBPG CELF2 CFLAR CGN CHCHD2 CHI3L2 CHKA CISH CITED2 CLDN1 CLDN10 CLDN12 CLDN3 CLDN4 CLDN7 CLDN8 CLTA CMPK1 CMTM7 CMTM8 CNN3 COBL COPZ1 COTL1 COXFA4L3 CPA4 CPEB4 CRABP1 CSF2RA CST6 CSTB CTSS CTSV CX3CL1 CXCL16 CXCL17 CXCL3 CXCL5 CXCR4 CYB5R2 CYP1A1 CYP24A1 CYP7B1 CYYR1 DAPP1 DDIT3 DDX21 DEDD2 DEFB4A DNER DNTTIP1 DRC9 DUSP14 EFNB2 EHF EIF1 EIF1AX EIF1B EIF3E EIF3H EIF4A2 ELF3 ELF5 ELOC EMP1 EPCAM EPS8 ERO1A FABP7 FAM3C FAM43A FAU FBLN5 FDCSP FGFBP1 FOLR1 FOXC1 FOXI1 FTH1 FTL FUT2 FUT3 FUT6 GABRE GABRP GADD45B GCHFR GIPC1 GJB2 GK5 GLIPR2 GLRX GOLPH3L GPAT3 GRHL1 GTF2B GUCY1A1 H1-0 H1-2 H2AC6 H2AC8 H2BC21 H2BC5 H4C8 HDAC9 HEBP2 HLA-B HLA-DRA HLA-DRB1 HMGA1 HNRNPH3 HSD11B1 HSP90AA1 IFRD1 IFT172 IGF2BP2 IGFBP3 ILF2 INSIG1 IRS2 ISG20 ITGB2 ITGB8 ITPRID2 JMJD6 JUN KCNK5 KCNN4 KIT KLF5 KLF6 KLK10 KLK11 KLK5 KLK6 KLK8 KRT15 KRT18 KRT19 KRT23 KRT80 KRT81 KYNU LCN2 LGALS3 LIPH LMO4 LPIN1 LRATD2 LRIF1 LRRC8B LRRFIP2 LTF LURAP1L LY6D LY96 LYN MAFF MAL2 MALL MAP1LC3B MAP1S MAP3K13 MARCO MBP MCFD2 MEIS2 MELTF MESP1 MIS12 MMP7 MTCH1 MUC15 MUC16 MUC5B MXD1 MYO5B MYO6 MYZAP NCALD NCCRP1 NCK1 NDRG1 NDRG2 NECTIN4 NET1 NEURL3 NFKBIZ NHERF1 NOP53 NOXO1 NR2F2 OCLN OLFM4 OSER1 PABPC1 PADI2 PALS1 PCDH1 PDE4B PDZK1IP1 PEA15 PELI1 PFDN2 PGCKA1 PGD PHLDA1 PI3 PID1 PIGR PIK3IP1 PIM1 PITPNC1 PLAAT1 PLAAT3 PLEKHS1 PLLP PLPP2 PLSCR1 PMAIP1 PODXL POLDIP3 PPIF PPP1CB PPP1R15A PPTC7 PRDM1 PRELID1 PROM1 PRSS22 PRSS8 PTCHD1 PTPRK RAB24 RAB5IF RABGAP1L RARRES1 RASAL1 RASAL2 RASGEF1B RASSF1 RBM47 RBP7 RCAN1 RCC1 REEP3 RGCC RGMA RGS10 RGS2 RHBDL2 RHCG RHEB RHOV RHPN2 RIOK3 RIPK2 RMND5A RNF114 RNF145 RNF223 RNF24 RNMT ROPN1B RPL13 RPL14 RPL15 RPL18 RPL19 RPL21 RPL22 RPL23A RPL24 RPL26 RPL31 RPL35A RPL36AL RPL38 RPL7 RPL9 RPP25 RPS12 RPS13 RPS15 RPS16 RPS17 RPS19 RPS27A RPS27L RPS29 RPS3A RPS6 RRAGD RSL1D1 S100A1 S100A7 S100A8 S100A9 SAA1 SAA2 SAA4 SAP18 SAR1B SAV1 SCGB2A1 SCGB2A2 SDC4 SDCBP SDCBP2 SERP1 SERPINB3 SERPINB4 SERPINB7 SESTD1 SF3B3 SFRP1 SH3BP2 SH3BP5 SH3YL1 SHTN1 SKAP2 SLC25A33 SLC25A37 SLC26A2 SLC28A3 SLC34A2 SLC39A8 SLC3A2 SLC43A3 SLC5A1 SLC6A14 SLCO4A1 SLPI SMCO4 SMIM22 SMOC1 SMPDL3A SMS SNORC SNX8 SOAT1 SORBS2 SOX10 SOX9 SPCS2 SPNS2 SPTSSA SQSTM1 SRRM2 STK40 STX3 SYNJ2 TAF1D TAX1BP1 TC2N TCIRG1 TCN1 TFCP2L1 TGFA TJP2 TLE1 TMBIM6 TMCO4 TMEM45A TMF1 TMOD1 TMPRSS2 TNFAIP2 TNFRSF11A TNIP3 TOM1 TPD52L1 TRIM2 TSC22D1 TTC9 TTLL4 TTYH1 TXNIP UAP1 UBE2D3 UBE2H UBE2J1 UBXN1 UFM1 USP12 USP53 VAPA VGLL1 VNN1 VPS37B WDR45B WFDC2 WFDC3 ZBTB43 ZFAND6 ZG16B ZNF33B ZNF562 ZNF706
Column: 41698_2024_723_MOESM5_ESM.xlsx-Supplementary_Data4-Unnamed_1

Paper: PMC11450160 (part 1 of 2)
